Paper: PMC7883414
Gene lists read by software from the paper's tables and supplementary files (Rummagene). Names were converted to human gene symbols, whatever the organism studied; row order is not kept.

Column: 13048_2021_Article_783.nxml--Molecule
Caption: (pH 9.0). Additionally, all the slides were boiled in an autoclave at 121°C for **5**  Primary antibodiesCK7CK20CDX2HER-2CK 5/6Androgen receptorALDH1CD24CD133PD-1PD-L1ZEB1c-MetEGFRSnail-2
Genes (10): EGFR CD274 ALDH1A1 MET CDX2 PROM1 ERBB2 CD24 KRT7 ZEB1
